Paper: PMC5838980
Gene lists read by software from the paper's tables and supplementary files (Rummagene). Names were converted to human gene symbols, whatever the organism studied; row order is not kept.

Column: 41431_2017_42_MOESM3_ESM.docx-0-Gene_Symbol_ordered_distal_to_proximal
Caption: discovery provided sufficient information to arrange 44 genes into 14 phenotype-related classes (Supplementary Table **S2**)  Supplementary Table S2 Gene classifications
Genes (105): PACSIN2, MPPED1, TRMU, SREBF2, KLHDC7B, TBC1D22A, PHF21B, SCO2, TYMP, IL17REL, XRCC6, KIAA0930, NUP50, PLXNB2, CSDC2, FBLN1, SMC1B, MEI1, MCAT, PARVB, PHETA2, MOV10L1, BIK, RRP7A, CRELD2, HDAC10, WBP2NL, NDUFA6, MAPK11, DESI1, ARSA, MLC1, CYB5R3, UPK3A, SIRAL2, CCDC134, ATP5MGL, SULT4A1, PANX2, TUBGCP6, SBF1, SCUBE1, MAPK12, NAGA, SNU13, EFCAB6, GRAMD4, TNFRSF13C, CENPM, SEPTIN3, LMF2, TTC38, TRABD, TTLL1, NFAM1, WNT7B, SHISAL1, BRD1, ACO2, POLDIP3, PPP6R2, ADM2, SHISA8, CYP2D6, MAPK8IP2, ALG12, CPT1B, ATXN10, ARHGAP8, TAFA5, NCAPH2, PNPLA5, POLR3H, PPARA, PKDREJ, MIOX, TSPO, SYCE3, CELSR1, PARVG, ACR, CIMAP1B, RABL2B, GTSE1, CHKB, PNPLA3, A4GALT, TTLL8, SELENOO, CDPF1, SMDT1, TCF20, DENND6B, SHANK3, PRR5, SERHL2, RIBC2, ARFGAP3, RTL6, TTLL12, PMM1, ZBED4, PIM3, CERK, SAMM50

Column: 41431_2017_42_MOESM2_ESM.docx-0-name
Caption: are summarized using the format recommended by Cody and Hale [44] in Supplementary Table **S1**  Supplementary Table S1 Gene dosage map
Genes (104): ACR, CELSR1, SREBF2, DENND6B, FBLN1, TCF20, CYP2D6, GRAMD4, KLHDC7B, MOV10L1, A4GALT, MIOX, CIMAP1B, CCDC134, BRD1, MAPK8IP2, RRP7A, CDPF1, ADM2, PPP6R2, PHF21B, MAPK12, RABL2B, SCO2, IL17REL, CPT1B, PRR5, CRELD2, DESI1, TTLL12, KIAA0930, UPK3A, ACO2, TRMU, ARFGAP3, TYMP, RIBC2, CSDC2, MEI1, TNFRSF13C, ARSA, SHISA8, NCAPH2, SERHL2, PARVG, SCUBE1, TRABD, CENPM, MPPED1, NFAM1, ARHGAP8, ATP5MGL, SEPTIN3, PNPLA5, SHISAL1, RTL6, TBC1D22A, TSPO, TTLL8, TTC38, SAMM50, CHKB, PIM3, BIK, NUP50, SMC1B, POLR3H, WNT7B, CYB5R3, SIRAL2, MAPK11, WBP2NL, ALG12, PNPLA3, ATXN10, NAGA, PPARA, GTSE1, PMM1, SHANK3, CERK, MLC1, TAFA5, TUBGCP6, NDUFA6, PHETA2, ZBED4, HDAC10, XRCC6, EFCAB6, SELENOO, POLDIP3, SBF1, MCAT, PLXNB2, PACSIN2, TTLL1, SYCE3, PKDREJ, SULT4A1, PANX2, SMDT1, LMF2, PARVB

Column: 41431_2017_42_MOESM4_ESM.docx-0-Gene
Caption: and C22orf46 [29]. The pLI values for PMS genes are tabulated in Supplementary Table **S3**  Supplementary Table S3 pLIs
Genes (43): TRMU, MLC1, ALG12, BRD1, IL17REL, SHANK3, TUBGCP6, CPT1B, PRR5, SBF1, CIMAP1B, PLXNB2, WNT7B, SCO2, SYCE3, TAFA5, TBC1D22A, PIM3, MOV10L1, RABL2B, CRELD2, UPK3A, GTSE1, MIOX, HDAC10, TYMP, PANX2, SULT4A1, FBLN1, PNPLA3, MAPK8IP2, ADM2, SELENOO, CELSR1, MAPK11, CERK, TCF20, GRAMD4, PKDREJ, PPP6R2, ARSA, CHKB, ATXN10
